Source: Rummagene, which extracts columns of genes from supplementary tables. Genes are given as human symbols even where the study used another organism, and not in the table's order.

Genes (543): ABCC3 ABHD2 ABL1 ABL2 ACACB ACOXL ACVR1C ACVR2A ADAM22 ADAM28 ADAMTS2 ADAMTSL1 ADAMTSL3 ADCK1 ADGRB3 AGAP2 AKAP12 AKAP4 AKAP6 AKAP9 AKT1 ALPK1 ALPK3 ALS2 AMER1 ANKH ANO1 ANP32E APBB1IP APC APLN AR ARAF ARFGEF1 ARHGAP29 ARHGEF10 ARHGEF12 ARID1A ARL6IP4 ARNT ATM ATP10A ATP10B ATP11A ATP13A5 ATP8B1 ATR ATRX ATXN1 AURKC AXIN2 BCL2A1 BCL2L1 BCL3 BCR BDH1 BICRA BLK BMP4 BOC BRCA1 BRCA2 BRD3 BTNL9 BTRC C1QTNF12 C9orf152 CACNA1B CACNB2 CAMKK1 CAMKK2 CAMKV CARD10 CARD11 CBL CCNA1 CCND1 CDC27 CDC42BPA CDC42BPB CDC42BPG CDC73 CDH11 CDH2 CDK1 CDK11B CDK13 CDK14 CDK15 CDK18 CDK19 CDKL2 CDKL5 CDKN1B CDRT4 CHD5 CHD8 CHRNA3 CIT CLTC CLTCL1 CNTN1 CNTN5 CNTN6 CNTRL COL14A1 COL1A1 COLGALT2 COQ8A CPNE5 CREBBP CRTC1 CSMD3 CSNK1A1L CSPG4 CSPP1 CSTF2T CTBP2 CTNNA2 CXCR4 CYB561D1 CYFIP1 CYLD CYP1B1 CYP2B6 DACH1 DBR1 DCLK1 DDX24 DGKB DHFR2 DICER1 DLC1 DMKN DNAJC27 DPYD DST DSTYK DUSP6 DVL1 DYRK3 EDNRB EGF EGFR EGR2 EIF2AK3 EIF4G1 EML4 ENPP5 EP300 EPHA10 EPHA4 EPHA6 EPHA7 EPHA8 EPHB1 EPHB2 EPHB4 ERBB4 ERC1 ERCC6 ERN1 FAM13C FANCC FANCG FANCI FBN2 FBXL18 FBXO22 FBXW7 FER FGFR3 FH FLCN FLI1 FLNA FLNB FLNC FNBP1 FNTA FOXP2 FRK FRS2 FZD1 GIGYF2 GJB3 GLCCI1 GLI2 GLI3 GLYATL2 GNAS GPATCH2L GPR141 GPRIN2 GRB2 GRIA3 GRIN2A GRIN2B GSDME GSK3B GZF1 HDAC3 HDAC6 HECW1 HGF HIP1 HNF1A HNF1B HNRNPA2B1 HNRNPH1 HOMEZ HOOK3 HPS3 HRAS HRC HS6ST3 HSD3B2 HSPA1A HSPB8 IGF1R IGF2 IL1RAP IL21R ILK ISG15 ITGB4 ITGB8 ITIH6 KALRN KANK2 KAT6A KAT6B KCNAB2 KCNMA1 KDM5A KDSR KIT KLHL3 KLHL42 KMT2A KMT2C KMT5B KNL1 KRAS KSR2 LAMA1 LASP1 LATS2 LCP1 LIMK2 LMNA LMTK2 LRP1 LRP1B LRRC2 LRRK2 LTBR MAFA MAML1 MAML3 MAP2K5 MAP2K6 MAP3K20 MAP3K4 MAP3K5 MAP3K7 MAP4K5 MAPK10 MAPK12 MARK1 MARK2 MARK4 MAST1 MAST2 MCF2 MCL1 MCM4 MDM2 MDM4 MDN1 MECOM MED24 MET MGA MICA MLIP MLLT10 MLLT11 MPPED2 MPRIP MRTFA MSH3 MSH6 MTHFR MTOR MTSS1 MTUS2 MUSK MXRA7 MYH1 MYH10 MYH11 MYLK3 MYO18B MYO3A MYO3B MYO5A MYT1 NACA NADSYN1 NALF1 NAV3 NCAPD3 NCOA2 NCOA3 NEK2 NEK3 NEK9 NFIA NFKBIA NIN NIPBL NMNAT2 NOTCH1 NOTCH2 NOTCH3 NOTCH4 NPAP1 NPAT NR3C1 NR4A1 NR4A3 NRBF2 NRDC NSD2 NSD3 NTRK3 NTSR1 NUCLEOLIN NUP133 NUP153 NUP214 NUP98 OBSCN OR14A16 OSBPL2 OTX2 OXSR1 P2RX7 P2RY14 PAK2 PAK6 PALB2 PAPPA PATZ1 PCDH12 PCDH15 PCM1 PCNA PDCD11 PDE4DIP PDE7B PDGFA PDGFB PDGFRB PDZD2 PEX12 PHKG2 PIK3C2B PIK3C2G PIK3C3 PIK3CA PIK3CD PIK3R2 PIP4K2A PIP5K1A PIP5K1B PKHD1 PKN1 PLK1 PLK2 PLK4 PODN POU5F1 PPARGC1A PREX2 PRKACB PRKCB PRKD1 PRKD3 PRKDC PRKG1 PRMT8 PSEN2 PTK7 PTPN22 PTPRT PTPRU PXDN PXN RAB3IP RAD51B RAG1 RANBP9 RAP1GDS1 RAPGEF2 RASA1 RASGRF1 RB1 RBL1 RBPJ RELA REM1 RET RGL1 RGL3 RGS22 RHEB RICTOR RNASEL ROBO2 RPGRIP1 RPH3A RPTOR RSKR RTL1 RUNX1T1 RXRA SACS SBK2 SCRIB SCYL2 SEC22B SERPINE1 SETDB1 SHC1 SHROOM4 SKIDA1 SLC11A2 SLC35E3 SLC45A4 SLC6A8 SMARCA4 SMG1 SMG7 SNX19 SOCS3 SORL1 SP140L SPEF2 SPEG SPEN SRGAP3 SSH2 SSU72 ST3GAL1 STAC2 STAT5A STK31 STK39 STKLD1 STRADA STYK1 SYBU TAF15 TAF1L TAOK1 TAOK3 TBC1D22B TBX22 TECPR1 TENM1 TESK2 TET2 TFDP1 TFPT TG TGFB2 TGIF2 TLE1 TLR7 TLX3 TMCC1 TMEM132D TMEM200A TNFAIP3 TNFRSF13B TNK1 TNK2 TNN TNNI3K TOP2B TOX3 TP53 TP53BP1 TPCN2 TRAF6 TRIB1 TRIB3 TRIM33 TRIM42 TRIO TRIP11 TRPM6 TSHR TSSK1B TSSK2 TSSK3 TTBK2 TTN TWF1 TYK2 UBR5 ULK4 UNC13C UNC79 URI1 USF3 USP6 UTRN VDAC1 VDR VPS13B VRK3 WIF1 WNK2 WNK3 WNK4 WRN WWC1 XPC YEATS2 ZBTB42 ZFHX3 ZFYVE9 ZKSCAN8 ZNF276 ZNF365 ZNF521 ZNF668 ZNF707 ZNF772 ZSWIM1
Column: 41467_2019_12846_MOESM18_ESM.xlsx-Mutation-Unnamed_0
Caption: commercial cell lines are available from Cancer Cell Line Encycloped (CCLE) project (Supplementary Data **16**)  Supplementary Data 16

Genes (75): AKT3 ALK ARID1A ASXL1 BAP1 BARD1 BRIP1 CD79B CDKN1A CDKN2A CDKN2B CHEK1 CRBN CTNNA1 CYP2D6 DDR1 DICER1 EPHA3 ERBB2 FAT1 FBXW7 FGFR1 FGFR3 FLT4 GATA3 GATA6 GLI1 GLI3 HCK HSP90AA1 IL7R IRS2 KAT6A KDR KIT KLHL6 KMT2A KMT2C KMT2D LRP1 LRP1B MAP2K2 MAP3K1 MAP4K5 MST1R MYD88 NF1 NFE2L2 NKX2-1 NOTCH1 NOTCH3 NTRK2 PDGFRA PDK1 PIK3CB PIK3CG PIK3R1 PIK3R2 PKD2 PRDM1 PRKDC PTEN RANBP2 RET RXRA SF3B1 SIK1 SMO TIE1 TNFAIP3 TP53 TSC1 VEGFA VHL XPO1
Column: 41467_2019_12846_MOESM21_ESM.xlsx-PDX_Mutations-Unnamed_0
Caption: (Supplementary Data 18). Mutational profiling was carried out by targeted deep sequencing (Supplementary Data **19**)  Supplementary Data 19

Genes (54): ABL1 ADGRA2 AKT3 AR ARID1A ATM BMX BRCA2 BTK CCND1 CCND2 CCNE1 CDK4 CHEK1 DDR1 EGFR ERBB2 ERBB3 FGF19 FGF3 FGF4 FGFR4 GLI1 HCK HGF IDH1 JAK3 KMT2A KMT2D MAP4K5 MEN1 MTOR MYC NF1 NFE2L2 NOTCH1 NTRK1 PAK3 PIK3CA PTK2 RAC1 RICTOR RPTOR SMAD4 SRMS TEK TNK2 TOP1 TOP2A TP53 VEGFA WEE2 YES1 ZNF217
Column: 41467_2019_12846_MOESM15_ESM.xlsx-20181031_8CellLines46Comps_stat-Unnamed_1; 41467_2019_12846_MOESM13_ESM.xlsx-Sheet_1-Unnamed_1
Caption: have been preliminarily established were considered as the candidates (Fig. 2c and Supplementary Data **13**)  Supplementary Data 13

Genes (283): ABL2 ACVR1B ACVR2A ADAM29 AKT2 AKT3 ALK AMER1 AR ARAF ARFRP1 ARID1A ARID1B ARID2 ASXL1 ATM ATR ATRX AURKA AURKB AXIN1 AXL BAP1 BARD1 BCL2 BCL2L1 BCL2L2 BCL6 BCOR BCORL1 BIRC5 BLK BMX BRAF BRD4 BTG1 BTK CARD11 CBFB CBL CCN6 CCND1 CCND2 CCNE1 CD79A CDH1 CDK12 CDK4 CDK6 CDK8 CDKN1A CDKN1B CDKN2A CDKN2B CDKN2C CEBPA CHD2 CHD4 CHEK2 CIC CREBBP CRKL CSNK1A1 CTCF CTNNA1 CTNNB1 CXCR4 CYLD DAXX DDR2 DICER1 DNMT3A DOT1L EGFR EMSY EP300 EPHA3 EPHB1 ERBB2 ERBB3 ERBB4 ERCC1 ERG ERRFI1 ESR1 ETV1 ETV5 FAM135B FANCA FANCC FANCD2 FANCE FANCF FANCG FAT1 FBXW7 FGF10 FGF19 FGF23 FGF3 FGF4 FGF6 FGFR1 FGFR2 FGFR3 FGFR4 FH FLT1 FLT3 FLT4 FOXL2 FUBP1 GATA1 GATA2 GATA3 GATA4 GATA6 GLI1 GLI2 GLI3 GNA13 GNAQ GNAS GRIN2A GRM3 GSK3B H3-3A HCK HGF HSD3B1 HSP90AA1 IDH2 IGF1R IGF2 IKBKE IL7R INHBA IRF2 IRF4 IRS2 JAK1 JAK3 JUN KDM5A KDM5C KDM6A KDR KEAP1 KIT KLHL6 KMT2A KMT2C KMT2D KRAS LCK LIMK1 LMO1 LRP1 LRP1B LYN LZTR1 MAGI2 MAP4K5 MCL1 MDM2 MDM4 MED12 MEF2B MEN1 MITF MPL MRE11 MSH6 MST1R MTOR MUTYH MYC MYCL MYCN MYD88 NEK11 NF1 NFE2L2 NFKBIA NKX2-1 NOTCH1 NOTCH2 NOTCH3 NPM1 NRG1 NRG3 NSD1 NTRK1 NTRK2 NTRK3 PAK3 PALB2 PAX5 PBRM1 PDCD1LG2 PDGFRA PDGFRB PDK1 PIK3C2B PIK3CA PIK3CB PIK3CD PIK3CG PIK3R1 PIK3R2 PLA2G1B PLCG2 PMS2 POLD1 POLE PPP2R1A PRDM1 PREX2 PRKAR1A PRKCI PRKDC PRKN PTCH1 PTEN PTK2 PTK6 QKI RAC1 RAD51 RAF1 RARA RBM10 RET RICTOR ROCK1 ROCK2 ROS1 RPTOR RUNX1 RUNX1T1 RXRA SDHA SDHC SETD2 SF3B1 SIK1 SMAD2 SMARCA4 SMO SOX10 SOX2 SPTA1 SRC STAG2 STAT3 STAT4 STK11 STK24 TAF1 TBX3 TCF7L2 TEK TET2 TIE1 TMPRSS2 TNFAIP3 TNFSF11 TNK2 TOP1 TOP2A TP53 TYK2 U2AF1 VEGFA VHL WEE1 WEE2 WT1 XIAP YES1 ZBTB2 ZNF217 ZNF703
Column: 41467_2019_12846_MOESM7_ESM.xlsx-Sheet1-Unnamed_1
Caption: samples (Fig. 1a) were also frequently observed in previous studies of ESCC18–21,23. These included TP**5**  Supplementary Data 5

Genes (314): ABL1 ABL2 ACVR1B ACVR2A ADAM29 AKT1 AKT2 ALK AMER1 APC AR ARAF ARFRP1 ARID1A ARID1B ARID2 ASXL1 ATM ATR ATRX AXIN1 AXL BAP1 BARD1 BCL6 BCOR BCORL1 BIRC5 BLK BLM BMX BRAF BRCA1 BRCA2 BRD4 BRIP1 BTK CARD11 CBL CCND1 CCNE1 CD274 CD79A CD79B CDC73 CDH1 CDK12 CDK4 CDK6 CDK8 CDKN1A CDKN2A CDKN2B CDKN2C CEBPA CHD2 CHD4 CHEK1 CHEK2 CIC CREBBP CRKL CSF1R CSK CSNK1A1 CTCF CTNNA1 CUL3 CYLD DAXX DDR1 DDR2 DICER1 DNMT3A DOT1L EGF EGFR EMSY EP300 EPHA2 EPHA3 EPHA5 EPHA7 EPHB1 ERBB2 ERBB3 ERBB4 ERCC1 ERG ESR1 EZH2 FAM135B FANCA FANCC FANCD2 FANCE FANCG FAS FAT1 FBXW7 FGF10 FGF4 FGF6 FGFR1 FGFR2 FGFR3 FGFR4 FGR FH FLCN FLT1 FLT3 FLT4 FOXL2 FOXP1 FRS2 FUBP1 GABRA6 GATA1 GATA2 GATA3 GATA4 GATA6 GID4 GLI1 GLI2 GLI3 GNA11 GNA13 GNAQ GNAS GRIN2A GRM3 GSK3B HCK HGF HNF1A HSD3B1 HSP90AA1 IGF1R IGF2 IKBKE INHBA INPP4B IRF2 IRF4 IRS2 ITK JAK1 JAK2 JAK3 JUN KAT6A KDM5A KDM5C KDM6A KDR KEAP1 KEL KIT KMT2A KMT2C KMT2D LCK LIMK1 LRP1 LRP1B LYN LZTR1 MAGI2 MAP2K1 MAP2K2 MAP2K4 MAP3K1 MAP4K5 MCL1 MDM2 MDM4 MED12 MEF2B MEN1 MET MITF MLH1 MPL MRE11 MS4A1 MSH2 MSH6 MST1R MTOR MUTYH MYC MYCL MYCN NEK11 NF1 NF2 NFE2L2 NFKBIA NKX2-1 NOTCH1 NOTCH2 NOTCH3 NPM1 NRAS NRG1 NRG3 NSD1 NTRK1 NTRK2 NTRK3 PAK3 PALB2 PAX5 PBRM1 PDGFRA PDGFRB PDK1 PIK3C2B PIK3CA PIK3CB PIK3CD PIK3CG PIK3R1 PKD2 PLCG2 PMS2 POLD1 POLE PPP2R1A PREX2 PRKAR1A PRKCI PRKDC PRKN PRSS8 PTCH1 PTEN PTK2 PTK6 PTPN11 RAC1 RAD50 RAD51 RAF1 RANBP2 RARA RB1 RBM10 RET RICTOR ROCK1 ROS1 RPTOR RUNX1 RUNX1T1 SDHA SDHB SDHD SETD2 SF3B1 SIK1 SLIT2 SMAD2 SMAD3 SMAD4 SMARCA4 SMO SNCAIP SOCS1 SOX10 SOX9 SPEN SPOP SPTA1 SRC SRMS STAG2 STAT3 STAT4 STK11 STK24 SUFU SYK TAF1 TBX3 TCF7L2 TEK TENT5C TET2 TGFBR1 TGFBR2 TIE1 TNFAIP3 TNK2 TOP1 TOP2A TP53 TSC1 TSC2 TSHR TYK2 U2AF1 VEGFA WEE1 WEE2 WT1 XIAP XPO1 ZBTB2 ZNF217 ZNF703 ZNF750
Column: 41467_2019_12846_MOESM6_ESM.xlsx-Sheet1-Unnamed_1
Caption: mean sequencing depth of the tumors and of the matched blood DNA samples were 39**4**  Supplementary Data 4

Genes (30): ABL1 ABL2 ACVR1B ACVR2A ADAM29 AKT1 AKT2 AKT3 ALK AMER1 APC AR ARAF ARFRP1 ARID1A ARID1B ARID2 ASXL1 ATM ATR ATRX AURKA AURKB AXIN1 AXL BAP1 BARD1 BCL2 BCL2L1 MYB
Column: 41467_2019_12846_MOESM4_ESM.xlsx-Sheet1-Unnamed_0
Caption: control, on a panel targeting 365 tumor-associated genes (Table 1, Supplementary Data 1 and **2**)  Supplementary Data 2

Genes (31): BCL2L2 BCL6 BCOR BCORL1 BCR BIRC5 BLK BLM BMX BRAF BRCA1 BRCA2 BRD4 BRIP1 BTG1 BTK CARD11 CBFB CBL CCND1 CCND2 CCND3 CCNE1 CD274 CD79A CD79B CDC73 CDH1 CDK12 EMSY NOTCH2
Column: 41467_2019_12846_MOESM4_ESM.xlsx-Sheet1-Unnamed_1
Caption: control, on a panel targeting 365 tumor-associated genes (Table 1, Supplementary Data 1 and **2**)  Supplementary Data 2

Genes (31): BRAF CDK4 CDK6 CDK8 CDKN1A CDKN1B CDKN2A CDKN2B CDKN2C CEBPA CHD2 CHD4 CHEK1 CHEK2 CIC CRBN CREBBP CRKL CRLF2 CSF1R CSK CSNK1A1 CTCF CTNNA1 CTNNB1 CUL3 CXCR4 CYLD DAXX DDR1 NTRK1
Column: 41467_2019_12846_MOESM4_ESM.xlsx-Sheet1-Unnamed_2
Caption: control, on a panel targeting 365 tumor-associated genes (Table 1, Supplementary Data 1 and **2**)  Supplementary Data 2

Genes (31): BRCA1 DDR2 DICER1 DNMT3A DOT1L EGF EGFR EP300 EPHA2 EPHA3 EPHA5 EPHA7 EPHB1 ERBB2 ERBB3 ERBB4 ERCC1 ERG ERRFI1 ESR1 EZH2 FAM135B FANCA FANCC FANCD2 FANCE FANCF FANCG FANCL NTRK2 TENT5C
Column: 41467_2019_12846_MOESM4_ESM.xlsx-Sheet1-Unnamed_3
Caption: control, on a panel targeting 365 tumor-associated genes (Table 1, Supplementary Data 1 and **2**)  Supplementary Data 2

Genes (31): BRCA2 FAS FAT1 FBXW7 FGF10 FGF14 FGF19 FGF23 FGF3 FGF4 FGF6 FGFR1 FGFR2 FGFR3 FGFR4 FGR FH FLCN FLT1 FLT3 FLT4 FOXL2 FOXP1 FRS2 FUBP1 FYN GABRA6 GATA1 GATA2 GATA3 PDGFRA
Column: 41467_2019_12846_MOESM4_ESM.xlsx-Sheet1-Unnamed_4
Caption: control, on a panel targeting 365 tumor-associated genes (Table 1, Supplementary Data 1 and **2**)  Supplementary Data 2

Genes (31): ADGRA2 BRD4 GATA4 GATA6 GID4 GLI1 GLI2 GLI3 GNA11 GNA13 GNAQ GNAS GRIN2A GRM3 GSK3B H3-3A HCK HGF HNF1A HRAS HSD3B1 HSP90AA1 IDH1 IDH2 IGF1R IGF2 IKBKE IKZF1 IL7R INHBA RAF1
Column: 41467_2019_12846_MOESM4_ESM.xlsx-Sheet1-Unnamed_5
Caption: control, on a panel targeting 365 tumor-associated genes (Table 1, Supplementary Data 1 and **2**)  Supplementary Data 2

Genes (31): ETV1 INPP4B IRF2 IRF4 IRS2 ITK JAK1 JAK2 JAK3 JUN KAT6A KDM5A KDM5C KDM6A KDR KEAP1 KEL KIT KLHL6 KMT2A KMT2C KMT2D KRAS LCK LIMK1 LMO1 LRP1 LRP1B LYN LZTR1 RARA
Column: 41467_2019_12846_MOESM4_ESM.xlsx-Sheet1-Unnamed_6
Caption: control, on a panel targeting 365 tumor-associated genes (Table 1, Supplementary Data 1 and **2**)  Supplementary Data 2

Genes (31): ETV4 MAGI2 MAP2K1 MAP2K2 MAP2K4 MAP3K1 MAP4K5 MCL1 MDM2 MDM4 MED12 MEF2B MEN1 MET MITF MLH1 MPL MRE11 MS4A1 MSH2 MSH6 MST1R MTOR MUTYH MYC MYCL MYCN MYD88 NEK11 NF1 RET
Column: 41467_2019_12846_MOESM4_ESM.xlsx-Sheet1-Unnamed_7
Caption: control, on a panel targeting 365 tumor-associated genes (Table 1, Supplementary Data 1 and **2**)  Supplementary Data 2

Genes (31): ETV5 NF2 NFE2L2 NFKBIA NKX2-1 NOTCH1 NOTCH2 NOTCH3 NPM1 NRAS NRG1 NRG3 NSD1 NTRK1 NTRK2 NTRK3 NUP93 PAK3 PALB2 PAX5 PBRM1 PDCD1LG2 PDGFRA PDGFRB PDK1 PIK3C2B PIK3CA PIK3CB PIK3CD PRKN ROS1
Column: 41467_2019_12846_MOESM4_ESM.xlsx-Sheet1-Unnamed_8
Caption: control, on a panel targeting 365 tumor-associated genes (Table 1, Supplementary Data 1 and **2**)  Supplementary Data 2

Genes (31): ETV6 PIK3CG PIK3R1 PIK3R2 PKD2 PLA2G1B PLCG2 PMS2 POLD1 POLE PPP2R1A PRDM1 PREX2 PRKAR1A PRKCI PRKDC PRSS8 PTCH1 PTEN PTK2 PTK6 PTPN11 QKI RAC1 RAD50 RAD51 RAF1 RANBP2 RARA RB1 TMPRSS2
Column: 41467_2019_12846_MOESM4_ESM.xlsx-Sheet1-Unnamed_9
Caption: control, on a panel targeting 365 tumor-associated genes (Table 1, Supplementary Data 1 and **2**)  Supplementary Data 2

Genes (31): FGFR1 MET RBM10 RET RICTOR RNF43 ROCK1 ROCK2 ROS1 RPTOR RUNX1 RUNX1T1 RXRA SDHA SDHB SDHC SDHD SETD2 SF3B1 SIK1 SLIT2 SMAD2 SMAD3 SMAD4 SMARCA4 SMARCB1 SMO SNCAIP SOCS1 SOX10 SOX2
Column: 41467_2019_12846_MOESM4_ESM.xlsx-Sheet1-Unnamed_10
Caption: control, on a panel targeting 365 tumor-associated genes (Table 1, Supplementary Data 1 and **2**)  Supplementary Data 2

Genes (31): DDR2 FGFR2 SOX9 SPEN SPOP SPTA1 SRC SRMS STAG2 STAT3 STAT4 STK11 STK24 SUFU SYK TAF1 TBX3 TCF7L2 TEK TET2 TGFBR1 TGFBR2 TIE1 TNFAIP3 TNFRSF14 TNFSF11 TNK2 TOP1 TOP2A TP53 TSC1
Column: 41467_2019_12846_MOESM4_ESM.xlsx-Sheet1-Unnamed_11
Caption: control, on a panel targeting 365 tumor-associated genes (Table 1, Supplementary Data 1 and **2**)  Supplementary Data 2

Genes (18): CCN6 FGFR3 TSC2 TSHR TYK2 U2AF1 VEGFA VHL WEE1 WEE2 WT1 XIAP XPO1 YES1 ZBTB2 ZNF217 ZNF703 ZNF750
Column: 41467_2019_12846_MOESM4_ESM.xlsx-Sheet1-Unnamed_12
Caption: control, on a panel targeting 365 tumor-associated genes (Table 1, Supplementary Data 1 and **2**)  Supplementary Data 2

Genes (26): ADGRA2 AR ARID1A ATM CDK4 CDKN2A CDKN2B DDR1 EP300 ESR1 GLI1 HGF JAK3 KMT2D LRP1B MTOR NF1 NFE2L2 NOTCH1 NSD1 NTRK1 PRKDC RPTOR SMAD4 SPTA1 TP53
Column: 41467_2019_12846_MOESM11_ESM.xlsx-Sheet1-Unnamed_0
Caption: of these eight PDCs was profiled using targeted deep sequencing (Fig. 2b, Supplementary Data **9**)  Supplementary Data 9

Paper: PMC6838071
